Paper: PMC11524521
Gene lists read by software from the paper's tables and supplementary files (Rummagene). Names were converted to human gene symbols, whatever the organism studied; row order is not kept.

Column: pone.0300946.s002.xlsx-S2-Table_2_Flow_cytometry_ABs-List_of_flow_cytometry_antibodies_used_in_this_study
Genes (5): CD19, NCAM1, LRP1, CD7, CD14

Column: pone.0300946.s002.xlsx-S2-Table_6_Primer_list-List_of_primers_used_in_the_study
Genes (44): S100A9, SIGLEC10, SLC24A4, MRC1, IL10, CCR2, CCL17, CD7, S100A8, ANXA1, INHBA, STAT6, PECAM1, CD38, FCGR1A, LRP1, IGF1, CD33, TGM2, TSPO, GAPDH, TREM1, SIGLEC1, NCAM1, CD86, TLR8, B2M, ITGAM, ITGAX, CD19, MMP9, CD40, IFITM2, TGFB1, CLEC7A, IL1B, TNF, CCL19, BDNF, MARCO, CX3CR1, SELP, CD36, ACTB

Column: pone.0300946.s002.xlsx-S2-Table_8_LinReg_rE_Value-Unnamed_2
Genes (34): IL10, GAPDH, CD36, IFITM2, ANXA1, SELP, TGFB1, TNF, TLR8, SIGLEC10, CLEC7A, S100A8, CD86, TGM2, SIGLEC1, CX3CR1, IL1B, TREM1, SLC24A4, BDNF, MARCO, ITGAX, CD40, FCGR1A, STAT6, ITGAM, CCR2, LRP1, TSPO, B2M, CD38, S100A9, CD33, PECAM1
